Paper: PMC11479675
Gene lists read by software from the paper's tables and supplementary files (Rummagene). Names were converted to human gene symbols, whatever the organism studied; row order is not kept.

Column: NIHMS2019542-supplement-2.xlsx-B_T21_vs_D21_IPA-Unnamed_1
Genes (600): AATF, ABL1, ACTB, ACTL6A, ACTN4, AHR, AIP, AIRE, ALX4, ANKRD42, APBB1, APP, AR, ARID1A, ARID5A, ARNT, ARNT2, ARRB1, ASCC1, ASCL1, ATF2, ATF3, ATN1, ATOH1, BACH2, BARX2, BASP1, BATF, BCL11A, BCL11B, BCL3, BCL6, BCOR, BHLHE22, BHLHE40, BRCA1, BRD1, BRD4, BRD7, BTG2, BTRC, C1QBP, CARM1, CASZ1, CAVIN1, CBFA2T3, CBFB, CBX1, CBX3, CBX5, CCND1, CDC73, CDKN2A, CDX1, CDX2, CEBPA, CEBPB, CEBPD, CEBPE, CEBPG, CEBPZ, CHD4, CIITA, CITED2, CNOT7, COMMD3-BMI1, CREB1, CREBBP, CREG1, CREM, CTBP2, CTCF, CTNNB1, CUX1, CYLD, DACH1, DAPK3, DAXX, DDX17, DDX5, DEK, DLX1, DLX3, DMAP1, DMRT1, DNMT1, DNMT3A, DNMT3B, DRAP1, DUX4, E2F2, E2F3, E2F8, EBF1, EBF3, EBF4, ECSIT, EGFR, EGR1, EGR2, EGR3, EGR4, EHF, EHMT1, EHMT2, ELANE, ELF1, ELF4, ELK3, ELOA, EN1, EN2, ENO1, EOMES, EP300, EPAS1, ERG, ESR1, ESR2, ESRRA, ESRRB, ETS1, ETS2, ETV1, ETV3, ETV4, ETV5, ETV6, ETV7, EZH2, FANCD2, FEM1A, FEZF1, FHL2, FLI1, FOS, FOSB, FOSL1, FOSL2, FOXA1, FOXA2, FOXC2, FOXD1, FOXE1, FOXF1, FOXH1, FOXJ2, FOXL2, FOXM1, FOXN1, FOXO1, FOXO3, FOXO4, FOXP1, FOXP3, GABPB1, GATA1, GATA2, GATA3, GATA4, GATA5, GATA6, GATAD2B, GCM1, GFI1, GFI1B, GLI1, GLI2, GLIS1, GLIS2, GON4L, GPS2, GRHL2, GSE1, HAND1, HDAC1, HDAC11, HDAC2, HDAC3, HDAC4, HDAC6, HDGF, HES1, HES3, HES6, HESX1, HEY2, HIF1A, HIF3A, HIPK2, HIRA, HIVEP1, HLTF, HLX, HMG20A, HMGB1, HMGB2, HMGN1, HNF1B, HNF4A, HNRNPA1, HNRNPC, HNRNPD, HNRNPU, HOXA1, HOXA10, HOXA11, HOXA13, HOXA2, HOXA3, HOXA6, HOXB1, HOXB3, HOXB5, HOXB7, HOXB8, HOXB9, HOXD10, HOXD13, HOXD3, HTT, ID1, ID2, ID3, IFI16, IGF2BP1, IKZF1, IKZF3, ILF3, IRF1, IRF2, IRF2BP1, IRF2BP2, IRF3, IRF4, IRF5, IRF6, IRF7, IRF8, IRF9, IRX5, ISL1, JMJD1C, JUN, JUNB, JUND, KAT2A, KAT6A, KAT7, KCNIP3, KDM1A, KDM3A, KDM4A, KLF1, KLF11, KLF13, KLF15, KLF17, KLF2, KLF4, KLF5, KLF6, KLF7, KLF8, KMT2D, LBX1, LCOR, LDB1, LDB2, LEF1, LITAF, LMO2, LMO4, LMX1B, LONP1, LYL1, MAF, MAFA, MAFB, MAFF, MAFG, MAFK, MAML1, MAZ, MDM2, MDM4, MECOM, MED1, MED12, MED16, MEF2A, MEF2C, MEIS2, MEN1, MEOX1, MEOX2, MGA, MITF, MLXIPL, MRTFA, MRTFB, MSC, MSX2, MTA1, MTA2, MTA3, MTDH, MTF1, MXI1, MYB, MYBL2, MYC, MYCN, MYF5, MYF6, MYOD1, MYOG, N4BP2L2, NAB2, NANOG, NCOA1, NCOA2, NCOA3, NCOR1, NCOR2, NEUROG1, NEUROG2, NEUROG3, NFAT5, NFATC1, NFATC2, NFATC3, NFATC4, NFE2, NFIB, NFIC, NFIL3, NFIX, NFKB1, NFKB2, NFKBIA, NFKBIB, NFKBIE, NFKBIZ, NFYC, NKRF, NKX2-1, NKX2-2, NKX2-3, NKX3-1, NLRC5, NONO, NOP58, NOTCH1, NOTCH2, NOTCH3, NOTCH4, NPAT, NPM1, NR0B2, NR1H2, NR1H3, NR1H4, NR1I2, NR2F2, NR2F6, NR3C1, NR3C2, NR4A1, NR4A2, NR4A3, NR5A2, NRIP1, NRL, ONECUT2, PAF1, PARP1, PARP9, PAX2, PAX3, PAX5, PAX6, PAX7, PGR, PHB1, PHB2, PIAS3, PIAS4, PIN1, PITX2, PKM, PLAG1, PLAGL1, PML, POU2AF1, POU2F1, POU2F2, POU4F1, POU5F1, PPARA, PPARD, PPARG, PPARGC1A, PPARGC1B, PPRC1, PRDM1, PRDM16, PRDM4, PRKCB, PRKN, PRMT2, PRMT5, PSIP1, PSMD10, PTF1A, PYCARD, RAD21, RAI14, RARA, RARB, RARG, RB1, RBBP7, RBBP8, RBCK1, RBM14, RBPJ, RBPJL, RCOR1, REL, RELA, RELB, REST, RFX3, RNF4, ROCK2, RORA, RORC, RUNX1, RUNX2, RUNX3, RXRA, RXRB, RXRG, S100A9, SALL4, SATB1, SATB2, SETBP1, SF3B2, SIAH2, SIM1, SIRT1, SIRT6, SIX1, SIX3, SIX6, SKI, SMAD1, SMAD2, SMAD3, SMAD4, SMAD5, SMAD6, SMAD7, SMARCA2, SMARCA4, SMARCA5, SMARCB1, SMARCC1, SMARCC2, SMYD5, SNAI1, SNAI2, SNW1, SOX1, SOX10, SOX11, SOX14, SOX2, SOX4, SOX6, SOX9, SP1, SP100, SP2, SP3, SP4, SPDEF, SPI1, SRA1, SREBF1, SREBF2, SRF, SSBP2, SSRP1, STAT1, STAT2, STAT3, STAT4, STAT5A, STAT5B, STAT6, SUFU, SUPT16H, TAF1, TAF4, TAL1, TARDBP, TBL1XR1, TBP, TBX21, TCF21, TCF3, TCF4, TCF7L1, TCL1A, TCOF1, TEAD1, TEAD2, TEAD3, TEAD4, TEF, TET1, TET2, TET3, TFAP2A, TFAP2B, TFAP2C, TFAP4, TFE3, TFEC, TGFB1I1, THRA, THRB, TLE3, TLX1, TNFRSF13C, TOB1, TP53, TP63, TP73, TRIM14, TRIM21, TRIM24, TRIM28, TRIM33, TRIM37, TRIM38, TRIM8, TRPS1, TSC22D1, TSC22D3, TSHZ3, TWIST1, U2AF2, UBE3A, USF1, USF2, USP22, UXT, VAV1, VDR, VHL, VSX1, VSX2, WAS, WBP2, WDR5, WT1, WWC1, WWTR1, YAP1, YBX1, YBX3, YY1, ZBED2, ZBTB10, ZBTB16, ZBTB17, ZBTB18, ZEB1, ZEB2, ZFHX3, ZFP36, ZFP42, ZFPM1, ZIC1, ZIC2, ZMIZ1, ZMIZ2, ZNF148, ZNF217, ZNF395, ZNF423, ZNF451, ZNF507, ZNF710, ZNF750, ZSCAN20

Column: NIHMS2019542-supplement-2.xlsx-C_Heme_Metabolism_genes-Unnamed_1
Genes (107): ABCG2, ACKR1, ADIPOR1, AHSP, ALAS2, ANK1, ARHGEF12, ATP6V0A1, BACH1, BCAM, BLVRA, BLVRB, BNIP3L, BPGM, BSG, CA1, CA2, CLIC2, CTSB, CTSE, DCAF10, DCAF11, DMTN, E2F2, EIF2AK1, ELL2, ENDOD1, EPB42, ERMAP, FBXO7, FBXO9, FECH, GATA1, GCLM, GDE1, GLRX5, GYPB, GYPC, HAGH, HBB, HBD, HBQ1, HDGF, HMBS, HTRA2, ICAM4, ISCA1, KAT2B, KEL, KLF1, LMO2, LRP10, MAP2K3, MARCHF2, MARCHF8, MGST3, MKRN1, MPP1, MXI1, MYL4, NARF, NFE2, OPTN, OSBP2, PDZK1IP1, PGLS, PPP2R5B, PRDX2, PSMD9, RAD23A, RANBP10, RAP1GAP, RBM38, RHAG, RHCE, RHD, RIOK3, RNF123, SELENBP1, SIDT2, SLC10A3, SLC25A37, SLC2A1, SLC4A1, SLC66A2, SLC6A8, SLC6A9, SMOX, SNCA, SPTA1, SPTB, SYNJ1, TAL1, TENT5C, TFRC, TMCC2, TMEM9B, TNS1, TRIM10, TRIM58, TSPAN5, TSPO2, UBAC1, UROD, UROS, XK, YPEL5

Column: NIHMS2019542-supplement-2.xlsx-D_HIF1A_genes-Unnamed_1
Genes (93): ADAMTS1, ADM, ADORA2B, AKAP12, ALOX5AP, ATP5PF, ATP5PO, AXIN2, BACE1, BACH2, BCL2L1, BIRC5, BMP2, BNIP3L, CAV1, CCL4, CCL5, CCND1, CCR7, CCRL2, CD274, CD36, CD70, CDCP1, CDKN1A, COXFA4, CTDSPL, CXCL10, CXCL8, CXCR1, DTX1, EDN1, EGLN3, ERBB2, FAM53C, FHL2, FLT1, FUT7, GATA1, GLI1, H1-2, H2AC20, H2AC6, HP, HRK, ICAM1, IDO1, IFNG, IGFBP3, IL10, IL1B, IL27, INHBB, IRS2, ITGA2B, ITGB2, ITGB3, ITGB5, LGALS1, LOXL1, MKI67, MMP1, MUC1, NRN1, NT5E, PDGFA, PDK1, PFKFB3, PFKL, PLAUR, PLOD2, POMK, PPFIA4, PRKAR2B, RAB20, RIOK3, SDC4, SERPINE1, SLC16A4, SLC25A37, SLC2A1, SLC2A3, SLC8A1, SOCS3, SPACA9, TIMP1, TLR2, TNF, TNFSF10, UQCR11, VASP, WNT1, ZDBF2

Column: NIHMS2019542-supplement-5.xlsx-A_Heme_score_vs_chr21-Unnamed_1; NIHMS2019542-supplement-5.xlsx-B_HIF1A_score_vs_chr21-Unnamed_1
Genes (125): ABCG1, ADAMTS1, ADAMTS5, ADARB1, AGPAT3, AIRE, APP, ATP5PF, ATP5PO, BACE2, BACH1, BRWD1, BTG3, C21orf58, C21orf91, C2CD2, CBR1, CBR3, CCT8, CFAP298, CFAP298-TCP10L, CFAP410, CHAF1B, COL18A1, COL6A1, COL6A2, CRYZL1, CSTB, CYYR1, DIP2A, DNAJC28, DONSON, DOP1B, DYRK1A, ERG, ETS2, EVA1C, GABPA, GART, GATD3, GET1, HEMK2, HLCS, HMGN1, HSPA13, ICOSLG, IFNAR1, IFNAR2, IFNGR2, IL10RB, ITGB2, ITSN1, KCNE1, KCNJ15, LOC102723475, LOC102724023, LOC102724594, LRRC3, LSS, LTN1, MAP3K7CL, MCM3AP, MIS18A, MORC3, MRPL39, MRPS6, MX1, MX2, NDUFV3, NRIP1, OLIG1, OLIG2, PAXBP1, PCBP3, PCNT, PDE9A, PDXK, PFKL, PIGP, PKNOX1, POFUT2, PRDM15, PRMT2, PSMG1, PTTG1IP, PWP2, RBM11, RCAN1, RIPK4, RRP1, RRP1B, RUNX1, RWDD2B, S100B, SAMSN1, SCAF4, SETD4, SIK1, SLC19A1, SLC37A1, SLC5A3, SLX9, SOD1, SON, SPATC1L, SUMO3, SYNJ1, TFF3, TIAM1, TMEM50B, TMPRSS3, TRAPPC10, TRPM2, TSPEAR, TTC3, U2AF1, UBASH3A, UBE2G2, URB1, USP16, USP25, VPS26C, WDR4, YBEY, ZBTB21
